Paper: PMC12403323
Gene lists read by software from the paper's tables and supplementary files (Rummagene). Names were converted to human gene symbols, whatever the organism studied; row order is not kept.

Column: 11658_2025_788_MOESM4_ESM.xlsx-Sheet1-Gene_names
Genes (63): ACR, ACTL6A, AKAP3, AKAP4, ANPEP, ANXA1, APCS, ARID1A, ARID1B, BAG2, C1orf56, CAMP, COPA, CPE, DHX9, DPF2, ENO1, FLNA, GAPDHS, GOT2, GPI, H1-7, HGS, HNRNPU, HSP90AA1, HSP90B1, HSPA2, HSPA9, ILF2, ILF3, LDHA, LDHC, LPL, LPXN, MBOAT7, MRPL15, MUC6, MYO1C, NOM1, ODF2, PDIA3, PGC, PLEC, PPP1CC, PSMD2, RNMT, RPS11, RPS19, RPS3A, RRBP1, RSL1D1, SEC16A, SMARCA2, SMARCA4, SMARCB1, SMARCC1, SMARCC2, SMARCD2, SMARCE1, SORD, TCP1, TRIM27, YWHAZ

Column: 11658_2025_788_MOESM5_ESM.xlsx-Sheet1-gene_id
Genes (758): A1CF, ABCA10, ABCA8, ABCB6, ABHD14A, ABHD14A-ACY1, ACSS3, ADA2, ADAMTS15, ADAMTSL4, ADGRA2, ADGRB2, ADGRG4, AGFG2, AGT, AIG1, AMZ1, ANKDD1A, ANKLE1, ANKRD36C, ANO8, AOPEP, AOX1, AP1M1, APCDD1, ARCN1, AREG, ARFRP1, ARHGAP21, ARHGAP42, ARHGEF9, ARID1B, ARID3B, ARRDC3, ASIC1, ATAD3C, ATOH8, ATP6V1G2, ATP8B2, B3GALT6, B4GALT1, BATF2, BCL7B, BEST1, BICD2, BIRC7, BRD10, BRPF1, BSCL2, BST1, C11orf52, C17orf107, C17orf58, C2, C20orf202, C2CD2, CAPN11, CAPN2, CARD14, CARD9, CASP7, CASTOR1, CATSPER2, CCDC159, CCDC160, CCDC17, CCDC180, CCDC190, CCDC191, CCDC69, CCDC78, CCDC80, CCDC85B, CCL5, CCNA1, CCND1, CCNO, CD177, CD22, CD74, CD82, CDH20, CDH8, CDK14, CDK15, CDKN1A, CDNF, CDO1, CDS2, CEACAM1, CEACAM6, CEL, CELF6, CEP128, CEP20, CEP72, CERS1, CERS3, CFAP157, CFAP70, CHI3L1, CILP2, CLCA2, CLEC4E, CLIC2, CLIP1, CNTN1, CNTNAP1, CNTRL, COL11A2, COL17A1, COL1A1, COL26A1, COL5A2, COL5A3, COL6A3, COL8A1, COMTD1, CRACR2B, CREBL2, CSMD3, CT45A10, CTSB, CTTN, CTXN1, CUZD1, CYB5R5, CYP2A6, CYP2E1, CYP39A1, CYP3A5, CYRIA, DAAM2, DCLK1, DDIT3, DDN, DDO, DDX39A, DENND5A, DGKQ, DGKZ, DHFR2, DHRS11, DHRS9, DHX8, DIPK1B, DKK2, DLG5, DNAH2, DNER, DOK2, DOK3, DPH3, DPYSL2, DRC11, DRC9, DRP2, DUS4L-BCAP29, DYNAP, E2F5, EAF1, EDA, EEF1AKMT4, EFNA4-EFNA3, EGLN3, EIF4EBP2, ELK4, ELL3, EMC6, EME2, ENC1, ENPP4, ENSA, ENTPD3, EPDR1, ERLIN1, ERLIN2, ERO1A, EXTL3, EYS, F12, FAAH, FAM110B, FAM13C, FAM171B, FAM220A, FAM32A, FAM3C, FAM9B, FAR2, FAT2, FAT3, FBP1, FBXO27, FBXO45, FBXW10B, FCGR1A, FCHSD2, FGD1, FGF5, FGFBP3, FILIP1L, FKRP, FMC1, FMN1, FOS, FOSB, FOXO6, FOXP2, FOXP4, FRAT2, FRMPD3, FRMPD4, FSD1, FUT1, FXYD2, G3BP2, GABPB2, GALNT16, GANAB, GDA, GFI1, GJB5, GJC2, GK5, GLE1, GLT8D2, GLYCTK, GMPR, GNA11, GNB1L, GOLGA2, GPLD1, GPR132, GPR137C, GPR157, GPR3, GPX2, GRAMD2B, GSDMB, GSKIP, GSTM1, GTF2H1, GVQW3, GYG2, H2AC11, H2AC6, H2BC11, H2BC15, H2BC5, H3-7, H4C14, H4C15, H4C8, HABP4, HAS2, HCK, HECA, HERPUD1, HES6, HEXD, HEXIM1, HIGD2A, HLA-DPA1, HMX1, HPSE, HPX, HSD17B8, HSD3B7, HSDL2, HSF4, HSP90B1, HSPB7, HSPE1-MOB4, HUS1B, HYAL1, HYOU1, HYPK, ICMT, IFI16, IFI27, IFNL3, IGFBPL1, IGSF8, IKZF1, IL11, IL20RA, IL31RA, ILDR2, INHBA, INSC, ISCA1, ITGA10, ITGA7, ITGB8, JCAD, KANK2, KATNAL1, KCND1, KCNH8, KCNJ1, KCNJ8, KCNQ2, KCNQ3, KCP, KHNYN, KIF1C, KIF7, KIF9, KIFAP3, KIRREL2, KIRREL3, KLHDC3, KMT5A, KRABD2, KRTAP2-3, KRTAP2-4, KYAT1, LAIR1, LAMP3, LANCL3, LBH, LCOR, LFNG, LGALS9, LHX9, LILRA6, LIMD2, LIN7B, LIPA, LMF1, LNP1, LOC122513141, LOC124909439, LONP1, LOXL1, LPP, LRRC2, LRRC26, LRRC4C, LRRC75B, LSAMP, LTA, LURAP1, LYPD6, LYPLA2, LYZ, MAL, MAMDC4, MANF, MAP3K2, MARCHF9, MATN2, MBLAC2, MBOAT1, MCAM, MCF2L, MED11, MEP1B, MESD, METTL21A, MEX3D, MFN1, MFN2, MFSD11, MGAT5B, MGLL, MICAL2, MIER2, MIMS2, MIP, MIS18A, MKNK2, MKX, MMP1, MMP19, MN1, MOB3B, MOSMO, MPV17L, MRC1, MREG, MRFAP1, MROH2A, MRPL34, MS4A7, MT1A, MTF1, MTFR1, MUC15, MUC5B, MX1, MXRA8, MYBPC1, MYEOV, MYO15B, MYO16, MYO1G, N4BP2L1, NACA, NATD1, NCCRP1, NCEH1, NDST2, NEU4, NEURL1, NEXN, NFKBIB, NHLRC3, NICN1, NLGN3, NLRP2, NMNAT3, NOLC1, NOXA1, NPR2, NR4A3, NRARP, NRCAM, NRK, NRROS, NRTN, NSMF, NTN4, NTRK1, NUDCD1, NUDT13, NUDT19, OBSL1, OGFR, OLIG2, OSBPL5, OVGP1, OXTR, PAMR1, PAQR6, PCDH18, PCDH19, PCDH7, PCDHGA5, PCDHGB4, PDGFD, PDSS1, PDZK1IP1, PEDS1-UBE2V1, PERP, PET117, PHACTR2, PHF3, PHKA1, PIEZO2, PIP5K1B, PLA2G12A, PLAAT4, PLCD1, PLCH1, PLCL1, PLD4, PLEKHG4B, PLEKHN1, PLPP3, PLPPR3, PLXNB2, PM20D2, PNMA2, PODXL, POLA2, POLR2D, POLR2K, POPDC2, PPARA, PPP1R14B, PPP1R3B, PRDM12, PRDX4, PRKAR2A, PRMT6, PRR22, PRR36, PRRX1, PRSS36, PSMA7, PTGER3, PTH1R, PTK7, PTPN22, PTPRC, PTRH1, R3HCC1, RAB20, RAB28, RAB38, RAB3A, RAC1, RAI2, RAPGEF1, RASA3, RASGEF1A, RASL11A, RASSF5, RAVER2, REELD1, RGL1, RGL3, RGS14, RGS19, RGS5, RILP, RIMKLA, RIN3, RNF112, RNF208, RNF228, RNF39, ROR1, RPS10-NUDT3, RSPO3, RTKN2, S100A3, SAMTOR, SBSN, SCAMP4, SCARF1, SCARF2, SCG5, SCIN, SCRN2, SCX, SDF2L1, SEC31A, SEMA4F, SEPTIN5, SERPINC1, SETD7, SFT2D2, SGCG, SGIP1, SGK1, SH2D1B, SH2D4B, SH3BGRL2, SH3BP1, SH3TC1, SHC2, SHLD2, SIDT1, SIGIRR, SIGLEC15, SIRT5, SIX3, SLAIN1, SLC12A8, SLC16A13, SLC16A9, SLC22A16, SLC25A10, SLC26A7, SLC2A4, SLC2A5, SLC33A1, SLC33A2, SLC37A4, SLC38A4, SLC38A5, SLC40A1, SLC45A3, SLC46A1, SLC5A11, SLC7A2, SLC7A7, SMIM10L3, SNTA1, SNX20, SOCS1, SOX7, SPACDR, SPON2, SPTB, SRGAP2B, SRRM2, SRRM5, SRSF6, SSBP1, SSPN, SSR3, SSUH2, ST6GALNAC5, STOX1, STX12, STX2, SULT1A4, SYBU, SYCE2, TAGAP, TAL1, TAP2, TBC1D13, TBCC, TCF12, TCF3, TCHH, TCP11L1, TDG, TFAP4, TGFBR3L, TGM1, THBS1, TIGD1, TIMM22, TIMP3, TINAGL1, TINCR, TLL1, TLR6, TLR9, TMCC3, TMEFF1, TMEM129, TMEM176B, TMEM191B, TMEM192, TMEM37, TMPPE, TMT1A, TMT1B, TMTC1, TNF, TNFSF12, TNFSF15, TNFSF4, TNXB, TOMM22, TOMM5, TP53INP1, TP53INP2, TPM4, TPRN, TRAF3, TRIM34, TRIM37, TRIM47, TRIM54, TRIM55, TRNP1, TRPC1, TSC22D1, TSSK3, TTC27, TTC31, TUBAL3, TYSND1, UGT1A9, UNC5CL, VAX2, VNN1, VSIG1, VSNL1, VSTM2L, VWA1, WASF3, WBP11, WBP4, WDR45B, WDR46, WWC3, ZBED3, ZBTB5, ZBTB7A, ZCCHC2, ZCCHC3, ZCWPW1, ZDHHC18, ZDHHC4, ZFP36L1, ZFP37, ZFP62, ZFP90, ZFPL1, ZFYVE21, ZKSCAN1, ZMAT1, ZNF100, ZNF112, ZNF134, ZNF140, ZNF17, ZNF202, ZNF23, ZNF25, ZNF253, ZNF254, ZNF26, ZNF267, ZNF268, ZNF280C, ZNF302, ZNF317, ZNF337, ZNF33B, ZNF347, ZNF354A, ZNF358, ZNF37A, ZNF382, ZNF397, ZNF41, ZNF415, ZNF426, ZNF43, ZNF441, ZNF468, ZNF473, ZNF480, ZNF501, ZNF540, ZNF551, ZNF580, ZNF585A, ZNF585B, ZNF589, ZNF594, ZNF595, ZNF605, ZNF616, ZNF629, ZNF658, ZNF66, ZNF664, ZNF674, ZNF675, ZNF678, ZNF680, ZNF695, ZNF701, ZNF708, ZNF718, ZNF721, ZNF737, ZNF75D, ZNF76, ZNF761, ZNF765, ZNF766, ZNF776, ZNF813, ZNF83, ZNF844, ZNF845, ZNF85, ZNF860, ZNF875, ZNF879, ZNF93, ZSCAN20, ZSCAN23, ZSCAN30, ZSWIM9, ZW10

Column: 11658_2025_788_MOESM5_ESM.xlsx-Sheet1-gene_name
Genes (760): A1CF, ABCA10, ABCA8, ABCB6, ABHD14A, ABHD14A-ACY1, ACSS3, ADA2, ADAMTS15, ADAMTSL4, ADGRA2, ADGRB2, ADGRG4, AGFG2, AGT, AIG1, AMZ1, ANKDD1A, ANKLE1, ANKRD36C, ANO8, AOPEP, AOX1, AP1M1, APCDD1, ARCN1, AREG, ARFRP1, ARHGAP21, ARHGAP42, ARHGEF9, ARID1B, ARID3B, ARRDC3, ASIC1, ATAD3C, ATOH8, ATP6V1G2, ATP8B2, B3GALT6, B4GALT1, BATF2, BCL7B, BEST1, BICD2, BIRC7, BRD10, BRPF1, BSCL2, BST1, C11orf52, C17orf107, C17orf58, C2, C20orf202, C2CD2, CAPN11, CAPN2, CARD14, CARD9, CASP7, CASTOR1, CATSPER2, CCDC159, CCDC160, CCDC17, CCDC180, CCDC190, CCDC191, CCDC69, CCDC78, CCDC80, CCDC85B, CCL5, CCNA1, CCND1, CCNO, CD177, CD22, CD74, CD82, CDH20, CDH8, CDK14, CDK15, CDKN1A, CDNF, CDO1, CDS2, CEACAM1, CEACAM6, CEL, CELF6, CEP128, CEP20, CEP72, CERS1, CERS3, CFAP157, CFAP70, CHI3L1, CILP2, CLCA2, CLEC4E, CLIC2, CLIP1, CNTN1, CNTNAP1, CNTRL, COL11A2, COL17A1, COL1A1, COL26A1, COL5A2, COL5A3, COL6A3, COL8A1, COMTD1, CRACR2B, CREBL2, CSMD3, CT45A10, CTSB, CTTN, CTXN1, CUZD1, CYB5R5, CYP2A6, CYP2E1, CYP39A1, CYP3A5, CYRIA, DAAM2, DCLK1, DDIT3, DDN, DDO, DDX39A, DENND5A, DGKQ, DGKZ, DHFR2, DHRS11, DHRS9, DHX8, DIPK1B, DKK2, DLG5, DNAH2, DNER, DOK2, DOK3, DPH3, DPYSL2, DRC11, DRC9, DRP2, DUS4L-BCAP29, DYNAP, E2F5, EAF1, EDA, EEF1AKMT4, EFNA4-EFNA3, EGLN3, EIF4EBP2, ELK4, ELL3, EMC6, EME2, ENC1, ENPP4, ENSA, ENTPD3, EPDR1, ERLIN1, ERLIN2, ERO1A, EXTL3, EYS, F12, FAAH, FAM110B, FAM13C, FAM171B, FAM220A, FAM32A, FAM3C, FAM9B, FAR2, FAT2, FAT3, FBP1, FBXO27, FBXO45, FBXW10B, FCGR1A, FCHSD2, FGD1, FGF5, FGFBP3, FILIP1L, FKRP, FMC1, FMN1, FOS, FOSB, FOXO6, FOXP2, FOXP4, FRAT2, FRMPD3, FRMPD4, FSD1, FUT1, FXYD2, G3BP2, GABPB2, GALNT16, GANAB, GDA, GFI1, GJB5, GJC2, GK5, GLE1, GLT8D2, GLYCTK, GMPR, GNA11, GNB1L, GOLGA2, GPLD1, GPR132, GPR137C, GPR157, GPR3, GPX2, GRAMD2B, GSDMB, GSKIP, GSTM1, GTF2H1, GVQW3, GYG2, H2AC11, H2AC6, H2BC11, H2BC15, H2BC5, H3-7, H4C14, H4C15, H4C8, HABP4, HAS2, HCK, HECA, HERPUD1, HES6, HEXD, HEXIM1, HIGD2A, HLA-DPA1, HMX1, HPSE, HPX, HSD17B8, HSD3B7, HSDL2, HSF4, HSP90B1, HSPB7, HSPE1-MOB4, HUS1B, HYAL1, HYOU1, HYPK, ICMT, IFI16, IFI27, IFNL3, IGFBPL1, IGSF8, IKZF1, IL11, IL20RA, IL31RA, ILDR2, INHBA, INSC, ISCA1, ITGA10, ITGA7, ITGB8, JCAD, KANK2, KATNAL1, KCND1, KCNH8, KCNJ1, KCNJ8, KCNQ2, KCNQ3, KCP, KHNYN, KIF1C, KIF7, KIF9, KIFAP3, KIRREL2, KIRREL3, KLHDC3, KMT5A, KRABD2, KRTAP2-3, KRTAP2-4, KYAT1, LAIR1, LAMP3, LANCL3, LBH, LCOR, LFNG, LGALS9, LHX9, LILRA6, LIMD2, LIN7B, LIPA, LMF1, LNP1, LOC122513141, LOC124909439, LONP1, LOXL1, LPP, LRRC2, LRRC26, LRRC4C, LRRC75B, LSAMP, LTA, LURAP1, LYPD6, LYPLA2, LYZ, MAL, MAMDC4, MANF, MAP3K2, MARCHF9, MATN2, MBLAC2, MBOAT1, MCAM, MCF2L, MED11, MEF2B, MEP1B, MESD, METTL21A, MEX3D, MFN1, MFN2, MFSD11, MGAT5B, MGLL, MICAL2, MIER2, MIMS2, MIP, MIS18A, MKNK2, MKX, MMP1, MMP19, MN1, MOB3B, MOSMO, MPV17L, MRC1, MREG, MRFAP1, MROH2A, MRPL34, MS4A7, MT1A, MTF1, MTFR1, MUC15, MUC5B, MX1, MXRA8, MYBPC1, MYEOV, MYO15B, MYO16, MYO1G, N4BP2L1, NACA, NATD1, NCCRP1, NCEH1, NDST2, NEU4, NEURL1, NEXN, NFKBIB, NHLRC3, NICN1, NLGN3, NLRP2, NMNAT3, NOLC1, NOXA1, NPR2, NR4A3, NRARP, NRCAM, NRK, NRROS, NRTN, NSMF, NTN4, NTRK1, NUDCD1, NUDT13, NUDT19, OBSL1, OGFR, OLIG2, OSBPL5, OVGP1, OXTR, PAMR1, PAQR6, PCDH18, PCDH19, PCDH7, PCDHGA5, PCDHGB4, PDGFD, PDSS1, PDZK1IP1, PEDS1-UBE2V1, PERP, PET117, PHACTR2, PHF3, PHKA1, PIEZO2, PIP5K1B, PLA2G12A, PLAAT4, PLCD1, PLCH1, PLCL1, PLD4, PLEKHG4B, PLEKHN1, PLPP3, PLPPR3, PLXNB2, PM20D2, PNMA2, PODXL, POLA2, POLR2D, POLR2K, POPDC2, PPARA, PPP1R14B, PPP1R3B, PRDM12, PRDX4, PRKAR2A, PRMT6, PRR22, PRR36, PRRX1, PRSS36, PSMA7, PTGER3, PTH1R, PTK7, PTPN22, PTPRC, PTRH1, R3HCC1, RAB20, RAB28, RAB38, RAB3A, RAC1, RAI2, RAPGEF1, RASA3, RASGEF1A, RASL11A, RASSF5, RAVER2, REELD1, RGL1, RGL3, RGS14, RGS19, RGS5, RILP, RIMKLA, RIN3, RNF112, RNF208, RNF228, RNF39, ROR1, RPS10-NUDT3, RSPO3, RTKN2, S100A3, SAMTOR, SBSN, SCAMP4, SCARF1, SCARF2, SCG5, SCIN, SCRN2, SCX, SDF2L1, SEC31A, SEMA4F, SEPTIN5, SERPINC1, SETD7, SFT2D2, SGCG, SGIP1, SGK1, SH2D1B, SH2D4B, SH3BGRL2, SH3BP1, SH3TC1, SHC2, SHLD2, SIDT1, SIGIRR, SIGLEC15, SIRT5, SIX3, SLAIN1, SLC12A8, SLC16A13, SLC16A9, SLC22A16, SLC25A10, SLC26A7, SLC2A4, SLC2A5, SLC33A1, SLC33A2, SLC37A4, SLC38A4, SLC38A5, SLC40A1, SLC45A3, SLC46A1, SLC5A11, SLC7A2, SLC7A7, SMIM10L3, SNTA1, SNX20, SOCS1, SOX7, SPACDR, SPON2, SPTB, SRGAP2B, SRRM2, SRRM5, SRSF6, SSBP1, SSPN, SSR3, SSUH2, ST6GALNAC5, STOX1, STX12, STX2, SULT1A4, SYBU, SYCE2, TAGAP, TAL1, TAP2, TBC1D13, TBCC, TCF12, TCF3, TCHH, TCP11L1, TDG, TFAP4, TGFBR3L, TGM1, THBS1, TIGD1, TIMM22, TIMP3, TINAGL1, TINCR, TLL1, TLR6, TLR9, TMCC3, TMEFF1, TMEM129, TMEM176B, TMEM191B, TMEM192, TMEM37, TMPPE, TMT1A, TMT1B, TMTC1, TNF, TNFSF12, TNFSF15, TNFSF4, TNXB, TOMM22, TOMM5, TP53INP1, TP53INP2, TPM4, TPRN, TRAF3, TRIM34, TRIM37, TRIM47, TRIM54, TRIM55, TRNP1, TRPC1, TSC22D1, TSSK3, TTC27, TTC31, TUBAL3, TYSND1, UGT1A9, UNC5CL, VAX2, VNN1, VSIG1, VSNL1, VSTM2L, VWA1, WASF3, WBP11, WBP4, WDR45B, WDR46, WWC3, ZBED3, ZBTB5, ZBTB7A, ZCCHC2, ZCCHC3, ZCWPW1, ZDHHC18, ZDHHC4, ZFP36L1, ZFP37, ZFP62, ZFP90, ZFPL1, ZFYVE21, ZKSCAN1, ZMAT1, ZNF100, ZNF112, ZNF117, ZNF134, ZNF140, ZNF17, ZNF202, ZNF23, ZNF25, ZNF253, ZNF254, ZNF26, ZNF267, ZNF268, ZNF280C, ZNF302, ZNF317, ZNF337, ZNF33B, ZNF347, ZNF354A, ZNF358, ZNF37A, ZNF382, ZNF397, ZNF41, ZNF415, ZNF426, ZNF43, ZNF441, ZNF468, ZNF473, ZNF480, ZNF501, ZNF540, ZNF551, ZNF580, ZNF585A, ZNF585B, ZNF589, ZNF594, ZNF595, ZNF605, ZNF616, ZNF629, ZNF658, ZNF66, ZNF664, ZNF674, ZNF675, ZNF678, ZNF680, ZNF695, ZNF701, ZNF708, ZNF718, ZNF721, ZNF737, ZNF75D, ZNF76, ZNF761, ZNF765, ZNF766, ZNF776, ZNF813, ZNF83, ZNF844, ZNF845, ZNF85, ZNF860, ZNF875, ZNF879, ZNF93, ZSCAN20, ZSCAN23, ZSCAN30, ZSWIM9, ZW10
